Paper: PMC5524975
Gene lists read by software from the paper's tables and supplementary files (Rummagene). Names were converted to human gene symbols, whatever the organism studied; row order is not kept.

Column: v1.xml-Table_2-Brain_region
Genes (7): CREM, FGF2, IFNG, IL15, NTRK1, NTRK2, PRKCH
